Paper: PMC4908338
Gene lists read by software from the paper's tables and supplementary files (Rummagene). Names were converted to human gene symbols, whatever the organism studied; row order is not kept.

Column: btw254.nxml--Gene
Caption: Figure 2. Top ranked proteins for each of the three phases are presented in **Table 1**  Phase ranking for top genesEP300TP53HDAC1RELARB1BRCA1PCNASUMO1HDAC2CEBPBDNMT1STAT1RAF1CDK2JUNATF2CALM3CD4STAT5BCCND3SMARCB1AP1B1SKIAP2B1FOSPSMA4DDIT3GTF2H1SGTAJUNBJUNDGNB2L1UBBVAV1LCK
Genes (35): BRCA1 JUNB CALM3 RAF1 SMARCB1 DDIT3 STAT5B EP300 LCK SKI RACK1 SUMO1 SGTA TP53 CD4 HDAC2 RELA UBB JUN RB1 HDAC1 AP2B1 GTF2H1 FOS STAT1 ATF2 JUND CEBPB AP1B1 VAV1 CDK2 PSMA4 PCNA CCND3 DNMT1
